Paper: PMC5520505
Gene lists read by software from the paper's tables and supplementary files (Rummagene). Names were converted to human gene symbols, whatever the organism studied; row order is not kept.

Column: bjc2017152x1.docx-0-Gene
Caption: Click here for additional data file
Genes (6): CRLF2 IL7R JAK2 LEF1 PAX5 TP53
